Paper: PMC4673847
Source: Rummagene, which extracts columns of genes from supplementary tables. Genes are given as human symbols even where the study used another organism, and not in the table's order.

Column: 12864_2015_2249_MOESM7_ESM.xlsx-Ark1-Unnamed_6
Genes (45): CDKN3, EFHB, CORIN, ZNF582, TNFRSF10A, PHF3, MYH4, CSMD1, KGD4, GSTA3, TOR3A, NUDT15, STRC, RASSF6, DUSP12, TTLL8, CLMN, RNF135, SCAP, CLN6, PPP1R12B, TMEM139, GTSF1L, ZDHHC3, ELOA, EID1, VCL, AGPAT2, ARHGEF40, ATP6V1H, MYH11, MUC5B, WDR74, CCDC154, TXNDC5, CRCP, CYP2F1, FLYWCH2, RRBP1, POLM, MATR3, ANGPTL7, LRRC31, ARMC2, LRRFIP1

Column: 12864_2015_2249_MOESM8_ESM.xlsx-Ark1-Unnamed_7
Genes (112): ATP6V1H, GTSF1L, ISCU, CYP11B1, CCNE2, RHOBTB2, CBR1, OR2T33, ZNF574, TDRD12, YWHAQ, PDIK1L, SF3A2, PNPLA5, AKAP1, AMY2A, DOCK8, FLYWCH2, NOTCH1, PIF1, ELOA, CUL4B, ART5, TAS2R46, ERCC6, GIMAP4, KLRF1, CORIN, NCOA1, LILRA4, SCAP, TMEM175, KIF19, PHF3, GIMAP1, C3, LRRC4, CD46, ZNF280A, ARHGAP32, ADAM22, DDX3X, VCL, RAD51C, CEP162, CD163L1, GSTA3, OR5AR1, CD99, UGT2B15, EFHB, GIMAP8, COL22A1, TXNDC16, GOLGA2, SH2D5, RNASE6, CD200R1, SUGT1, OR8H3, TMEM165, STX5, CCDC59, POLM, XAF1, FKBP8, ACOT11, GLYAT, KCNH4, HMGN1, CSMD1, FAM76B, PCYT1A, ZNF582, GIMAP7, OR9G9, CATSPERT, CRCP, TOR3A, SLC35D1, OR8G5, LLPH, CLN6, ZKSCAN8, CCS, LRRN4, ZDHHC3, RAET1G, ABCA13, KGD4, GSTZ1, HNRNPU, PAX4, BPIFB4, BTBD17, ANGPTL7, MUC13, FCRL3, CDKN3, SACK1F, PKDREJ, TRIM21, CFAP184, ZNF596, MAN2B2, STAMBP, AGPAT2, CLEC7A, ADAMTSL3, TMEM139, BAX, ARHGEF40
